Paper: PMC11722108
Gene lists read by software from the paper's tables and supplementary files (Rummagene). Names were converted to human gene symbols, whatever the organism studied; row order is not kept.

Column: mmc2.xlsx-Sheet1-Unnamed_6; mmc2.xlsx-Sheet1-Unnamed_7
Genes (870): AAMDC, ABCF1, ACP1, ACTB, ACTG1, ACTL6A, ACTN1, ACTN4, ACTR3, ACYP1, ADD3, AK3, ALDH1A1, ALYREF, ANAPC11, ANLN, ANP32B, ANP32E, ANXA2, AP2M1, AP2S1, APOLD1, APPL1, ARHGAP11A, ARL3, ARL4C, ARL6IP1, ARL6IP4, ARPC1A, ARPC1B, ARPC2, ARPC3, ARPC5, ARPC5L, ARPP19, ARX, ASF1B, ASPH, ASPM, ASRGL1, ATAD2, ATAD5, ATP1B1, ATP1B3, ATP2B1, ATP5IF1, ATP5MC1, ATP5MC3, ATP5MF, ATP5MG, ATP5PD, ATP5PF, AURKA, AURKAIP1, AURKB, B2M, BANF1, BARD1, BAX, BAZ1B, BCAP29, BIRC5, BLM, BLOC1S1, BOLA3, BRCA1, BRCA2, BRD8, BRI3BP, BTG3, BUB1, BUB1B, BUB3, BZW1, C12orf57, C12orf75, C1GALT1, C21orf58, C2CD4B, CACYBP, CALM2, CALM3, CALR, CAMTA1, CAPZB, CARHSP1, CASP8AP2, CBX1, CBX3, CBX5, CCAR1, CCDC14, CCDC18, CCDC34, CCDC88A, CCNA2, CCNB1, CCNB2, CCNE2, CCP110, CCT3, CCT5, CCT6A, CD320, CD36, CD47, CD59, CD63, CDC20, CDC6, CDCA2, CDCA3, CDCA5, CDCA8, CDK1, CDK5RAP2, CDKN2C, CDKN2D, CDKN3, CDT1, CENPA, CENPE, CENPF, CENPH, CENPK, CENPM, CENPN, CENPQ, CENPS, CENPU, CENPW, CENPX, CEP15, CEP152, CEP295, CEP55, CEP57L1, CEP78, CEP97, CERS6, CETN3, CFL1, CHAF1A, CHCHD2, CHEK1, CHGA, CIP2A, CIT, CKAP2, CKAP2L, CKAP5, CKB, CKLF, CKS1B, CKS2, CLDN7, CLIC1, CLSPN, CMAS, CMC2, CNIH2, CNIH4, COMMD4, COX17, COX20, COX5A, COX6B1, COX6C, COX7A2, COX8A, CPLX2, CPNE3, CRIP1, CRIP2, CRYBA2, CSE1L, CTCF, CTNNAL1, CXCL1, CXCL2, CXCL6, CXCL8, CYCS, DBF4, DBI, DCAF7, DCBLD2, DCK, DCTN3, DDX39A, DDX46, DEK, DENR, DEPDC1, DEUP1, DHFR, DIAPH1, DIAPH3, DKC1, DLGAP5, DMC1, DNAJC21, DNAJC9, DNMT1, DPY30, DPYSL2, DSN1, DTL, DTYMK, DUT, DYNC2I2, DYNLL1, DYNLT1, DYNLT2B, E2F1, E2F3, E2F7, EBP, ECI1, ECT2, EDIL3, EEF1B2, EEF1D, EEIG2, EIF1AX, EIF2AK2, EIF2S2, EIF4A1, EIF4EBP1, ELL2, ELOC, EMC9, ENO1, ENPP1, ENY2, ERGIC3, ERH, ERP29, ESCO2, ETFB, EVA1A, EXOSC8, EZH2, EZR, FAABTP, FABP5, FADS1, FAM111A, FAM111B, FANCD2, FANCI, FBXO5, FDPS, FEN1, FEV, FKBP3, FOS, FOXM1, FUS, FXYD5, G2E3, G3BP1, GAMT, GAP43, GAPDH, GAS2L3, GCG, GCHFR, GCLM, GDI2, GEN1, GGCT, GGH, GINS2, GLO1, GLRX5, GLS, GMNN, GMPS, GNB2, GNG10, GNG4, GNG5, GOLM1, GPAA1, GPSM2, GPX4, GSPT1, GSTO1, GSTP1, GTF2A2, GTSE1, H1-10, H1-2, H1-4, H2AC11, H2AC12, H2AC20, H2AX, H2AZ1, H2AZ2, H3-3A, H3-3B, H3C2, H3C4, H4C3, HACD3, HAT1, HAUS1, HDGF, HELLS, HERC5, HES1, HES4, HIF1A, HIGD1A, HINT1, HINT2, HJURP, HLA-A, HLA-B, HLA-C, HLA-E, HLTF, HMGB1, HMGB2, HMGB3, HMGN1, HMGN2, HMGN3, HMGN5, HMGXB4, HMMR, HNRNPA1, HNRNPA2B1, HNRNPA3, HNRNPAB, HNRNPD, HNRNPF, HNRNPK, HNRNPM, HNRNPR, HNRNPU, HNRNPUL1, HNRNPUL2, HP1BP3, HPF1, HPRT1, HRAS, HSBP1, HSP90AA1, HSP90B1, HSPA8, HSPD1, HSPE1, HTATSF1, ICMT, ID1, ID4, IDH2, IER3IP1, IFI27L1, IFT25, IGFBP2, IGFBP3, ILF2, ILF3, IMMT, IMPA2, INHBA, INSM1, IQGAP1, IQGAP3, IRX2, ITGA1, ITGAE, ITGB1, ITGB3BP, JAK1, JPT1, JPT2, KCTD12, KHDRBS1, KIF11, KIF14, KIF15, KIF18A, KIF20A, KIF20B, KIF22, KIF23, KIF2A, KIF2C, KIF4A, KIF5B, KIFC1, KLHL23, KMT5A, KNL1, KNSTRN, KNTC1, KPNA2, KPNB1, KRT8, LARP7, LBR, LDHA, LDHB, LIG1, LIMCH1, LMCD1, LMNB1, LMNB2, LMO7, LOXL4, LPGAT1, LRR1, LRRCC1, LRRFIP1, LSM2, LSM3, LSM4, LSM5, LSM6, LSM8, MACF1, MACROH2A1, MAD2L1, MAD2L2, MAGOHB, MANEA, MANF, MAP7D2, MARCKS, MASTL, MAZ, MBD4, MBOAT2, MCM10, MCM3, MCM4, MCM5, MCM6, MCM7, MCM8, MCUR1, MDH1, MEA1, MELK, MESD, MGME1, MGST3, MICOS10, MIF, MIS18A, MIS18BP1, MKI67, MLEC, MND1, MNS1, MORF4L2, MPC2, MRPL11, MRPL14, MRPL51, MRPL57, MRPS16, MRPS26, MSH2, MSH6, MTCH2, MTFP1, MXD3, MYCBP, MYEF2, MYH9, MYL6, MYL6B, MYO3A, MZT1, MZT2A, MZT2B, NAA20, NAA38, NAP1L1, NAP1L4, NASP, NAV2, NBL1, NCAM1, NCAPD2, NCAPD3, NCAPG, NCAPG2, NCAPH, NDC80, NDUFA11, NDUFA13, NDUFA2, NDUFB1, NDUFB11, NDUFB2, NDUFB3, NDUFC2, NDUFS6, NDUFS8, NDUFV2, NEDD8, NEK2, NELFE, NENF, NEURL1B, NEUROD1, NFATC2IP, NME4, NMT1, NNMT, NNT, NONO, NOP56, NPNT, NRIP1, NSD2, NT5DC2, NUCB2, NUCKS1, NUCLEOLIN, NUDC, NUDCD2, NUDT1, NUF2, NUP50, NUP85, NUSAP1, NUTF2, OARD1, ORC6, PA2G4, PABPC1, PAFAH1B3, PAICS, PALLD, PARK7, PARP1, PARP2, PARPBP, PBK, PBRM1, PCBD1, PCBP2, PCDH17, PCLAF, PCM1, PCNA, PCNT, PDAP1, PDCD5, PDE3B, PDIA6, PDK3, PDK4, PDLIM1, PDS5A, PEG10, PET100, PFKP, PFN1, PGK1, PGP, PHF19, PHIP, PHPT1, PHTF2, PIGX, PIN1, PKM, PKMYT1, PKP4, PLEKHA1, PLK1, PLK2, PLP2, PNMA2, PNRC2, POGLUT3, POLA1, POLD2, POLD3, POLR2J, POLR2L, POLR3K, POMP, PPIA, PPIB, PPM1G, PPP1CA, PPP2R2B, PRC1, PRDX2, PRDX3, PRDX4, PRIM1, PRKDC, PRR11, PRRG4, PRTFDC1, PSIP1, PSMA2, PSMA4, PSMA7, PSMB2, PSMB3, PSMB8, PSMB9, PSMC3, PSMC3IP, PSMD1, PSMD14, PSMD2, PSME1, PSME2, PSMG2, PTBP1, PTBP3, PTGES3, PTMA, PTMS, PTP4A2, PTPRT, PTTG1, PXMP2, QSOX1, RAB13, RAB27A, RAB5IF, RAB8A, RABL6, RAC1, RACGAP1, RAD21, RAD23A, RAD51AP1, RAD51C, RALY, RAN, RANBP1, RANGAP1, RB1, RBBP4, RBBP7, RBBP8, RBM17, RBM8A, RBMX, RBP1, RBX1, RCAN2, RCCD1, RDX, RECQL, REEP4, RFC1, RFC2, RFC3, RFC4, RFWD3, RHEB, RIF1, RNASEH2B, RNASEH2C, RPA2, RPA3, RPL23A, RPLP0, RPN1, RPN2, RPS19, RPS21, RPS27L, RPSA, RRM1, RRM2, RSRC1, RTF1, RTKN2, RUVBL2, S100A10, SAC3D1, SAE1, SAMD1, SAP30, SCARB2, SCG2, SDF2L1, SEC11A, SEM1, SEPTIN11, SEPTIN7, SERBP1, SERPINE2, SET, SFPQ, SGO1, SGO2, SHCBP1, SIVA1, SKA1, SKA2, SKA3, SLBP, SLC20A1, SLC25A3, SLC25A5, SMARCA1, SMARCC1, SMC1A, SMC2, SMC3, SMC4, SMCHD1, SMOC1, SMS, SNRNP25, SNRPB, SNRPD1, SNRPD2, SNRPD3, SNRPE, SNRPF, SNRPG, SOD2, SORT1, SPA17, SPAG5, SPATA33, SPATS2L, SPC25, SPDL1, SPINT2, SRP9, SRPK1, SRSF3, SRSF7, SRSF9, SSBP1, SSBP2, SSR2, SSRP1, SSX2IP, STAT1, STIP1, STK39, STMN1, SUB1, SUMO2, SUPT16H, SUZ12, SVIP, SYCE1L, SYNE2, TACC1, TACC3, TAF15, TAGLN2, TALDO1, TAPBP, TCEAL2, TCF19, TEAD1, TECR, TEX30, TFDP1, THOC7, TIMELESS, TIMM10, TIMM17B, TK1, TMA7, TMBIM6, TMEM106C, TMEM107, TMEM14B, TMEM14C, TMEM154, TMEM160, TMEM176B, TMEM18, TMEM238, TMEM258, TMEM45B, TMEM54, TMEM97, TMPO, TMSB10, TMSB15A, TMSB4X, TOMM5, TOP2A, TOPBP1, TP53I13, TPGS2, TPI1, TPM1, TPM3, TPM4, TPR, TPRKB, TPX2, TRAPPC1, TRIM28, TRIM59, TRIOBP, TRIR, TROAP, TSPAN3, TTF2, TTK, TUBA1B, TUBA1C, TUBB, TUBB4B, TUBG1, TUSC3, TXN, TXNDC12, TXNDC17, TXNL4A, TYMS, UBAC1, UBALD2, UBB, UBE2C, UBE2I, UBE2S, UBE2T, UBE2V2, UBXN4, UGP2, UQCC2, UQCR10, UQCRQ, USP1, USP14, UXT, VAMP5, VBP1, VDAC1, VDAC3, VIM, VKORC1, VPS29, VRK1, WDR76, WEE1, XPO1, XRCC5, XRCC6, YBX1, YEATS4, YWHAB, YWHAQ, YWHAZ, ZCRB1, ZDHHC12, ZFP36L1, ZFP91, ZNF367, ZNHIT1, ZWILCH, ZWINT

Column: mmc2.xlsx-Sheet1-Unnamed_8
Genes (851): AAMDC, ABCF1, ACP1, ACTB, ACTG1, ACTL6A, ACTN1, ACTN4, ACTR3, ACYP1, ADD3, AK3, ALDH1A1, ALYREF, ANAPC11, ANLN, ANP32B, ANP32E, ANXA2, AP2M1, AP2S1, APOLD1, APPL1, ARHGAP11A, ARL3, ARL4C, ARL6IP1, ARL6IP4, ARPC1A, ARPC1B, ARPC2, ARPC3, ARPC5, ARPC5L, ARPP19, ARX, ASF1B, ASPH, ASPM, ASRGL1, ATAD2, ATAD5, ATP1B1, ATP1B3, ATP2B1, ATP5IF1, ATP5MC1, ATP5MC3, ATP5MF, ATP5MG, ATP5PD, ATP5PF, AURKA, AURKAIP1, AURKB, B2M, BANF1, BARD1, BAX, BAZ1B, BCAP29, BIRC5, BLM, BLOC1S1, BOLA3, BRCA1, BRCA2, BRD8, BRI3BP, BTG3, BUB1, BUB1B, BUB3, BZW1, C12orf57, C12orf75, C1GALT1, C21orf58, C2CD4B, CACYBP, CALM2, CALM3, CALR, CAMTA1, CAPZB, CARHSP1, CASP8AP2, CBX1, CBX3, CBX5, CCAR1, CCDC14, CCDC18, CCDC34, CCDC88A, CCNA2, CCNB1, CCNB2, CCNE2, CCP110, CCT3, CCT5, CCT6A, CD320, CD36, CD47, CD59, CD63, CDC20, CDC6, CDCA2, CDCA3, CDCA5, CDCA8, CDK1, CDK5RAP2, CDKN2C, CDKN2D, CDKN3, CDT1, CENPA, CENPE, CENPF, CENPH, CENPK, CENPM, CENPN, CENPQ, CENPS, CENPU, CENPW, CENPX, CEP15, CEP152, CEP295, CEP55, CEP57L1, CEP78, CEP97, CERS6, CETN3, CFL1, CHAF1A, CHCHD2, CHEK1, CHGA, CIP2A, CIT, CKAP2, CKAP2L, CKAP5, CKB, CKLF, CKS1B, CKS2, CLDN7, CLIC1, CLSPN, CMAS, CMC2, CNIH2, CNIH4, COMMD4, COX17, COX20, COX5A, COX6B1, COX6C, COX7A2, COX8A, CPLX2, CPNE3, CRIP1, CRIP2, CRYBA2, CSE1L, CTCF, CTNNAL1, CXCL1, CXCL2, CXCL6, CXCL8, CYCS, DBF4, DBI, DCAF7, DCBLD2, DCK, DCTN3, DDX39A, DDX46, DEK, DENR, DEPDC1, DEUP1, DHFR, DIAPH1, DIAPH3, DKC1, DLGAP5, DMC1, DNAJC21, DNAJC9, DNMT1, DPY30, DPYSL2, DSN1, DTL, DTYMK, DUT, DYNLL1, DYNLT1, DYNLT2B, E2F1, E2F3, E2F7, EBP, ECI1, ECT2, EDIL3, EEF1B2, EEF1D, EEIG2, EIF1AX, EIF2AK2, EIF2S2, EIF4A1, EIF4EBP1, ELL2, ELOC, EMC9, ENO1, ENPP1, ENY2, ERGIC3, ERH, ERP29, ESCO2, ETFB, EVA1A, EXOSC8, EZH2, EZR, FAABTP, FABP5, FADS1, FAM111A, FAM111B, FANCD2, FANCI, FBXO5, FDPS, FEN1, FEV, FKBP3, FOS, FOXM1, FUS, FXYD5, G2E3, G3BP1, GAMT, GAP43, GAPDH, GAS2L3, GCG, GCHFR, GCLM, GDI2, GEN1, GGCT, GGH, GINS2, GLO1, GLRX5, GLS, GMNN, GMPS, GNB2, GNG10, GNG4, GNG5, GOLM1, GPAA1, GPSM2, GPX4, GSPT1, GSTO1, GSTP1, GTF2A2, GTSE1, HACD3, HAT1, HAUS1, HDGF, HELLS, HERC5, HES1, HES4, HIF1A, HIGD1A, HINT1, HINT2, HJURP, HLA-A, HLA-B, HLA-C, HLA-E, HLTF, HMGB1, HMGB2, HMGB3, HMGN1, HMGN2, HMGN3, HMGN5, HMGXB4, HMMR, HNRNPA1, HNRNPA2B1, HNRNPA3, HNRNPAB, HNRNPD, HNRNPF, HNRNPK, HNRNPM, HNRNPR, HNRNPU, HNRNPUL1, HNRNPUL2, HP1BP3, HPF1, HPRT1, HRAS, HSBP1, HSP90AA1, HSP90B1, HSPA8, HSPD1, HSPE1, HTATSF1, ICMT, ID1, ID4, IDH2, IER3IP1, IFI27L1, IFT25, IGFBP2, IGFBP3, ILF2, ILF3, IMMT, IMPA2, INHBA, INSM1, IQGAP1, IQGAP3, IRX2, ITGA1, ITGAE, ITGB1, ITGB3BP, JAK1, JPT1, JPT2, KCTD12, KHDRBS1, KIF11, KIF14, KIF15, KIF18A, KIF20A, KIF20B, KIF22, KIF23, KIF2A, KIF2C, KIF4A, KIF5B, KIFC1, KMT5A, KNL1, KNSTRN, KNTC1, KPNA2, KPNB1, KRT8, LARP7, LBR, LDHA, LDHB, LIG1, LIMCH1, LMCD1, LMNB1, LMNB2, LMO7, LOXL4, LPGAT1, LRR1, LRRCC1, LRRFIP1, LSM2, LSM3, LSM4, LSM5, LSM6, LSM8, MACF1, MAD2L1, MAD2L2, MAGOHB, MANEA, MANF, MAP7D2, MARCKS, MASTL, MAZ, MBD4, MBOAT2, MCM10, MCM3, MCM4, MCM5, MCM6, MCM7, MCM8, MCUR1, MDH1, MEA1, MELK, MESD, MGME1, MGST3, MICOS10, MIF, MIS18A, MIS18BP1, MKI67, MLEC, MND1, MNS1, MORF4L2, MPC2, MRPL11, MRPL14, MRPL51, MRPL57, MRPS16, MRPS26, MSH2, MSH6, MTCH2, MTFP1, MXD3, MYCBP, MYEF2, MYH9, MYL6, MYL6B, MYO3A, MZT1, MZT2A, MZT2B, NAA20, NAA38, NAP1L1, NAP1L4, NASP, NAV2, NCAM1, NCAPD2, NCAPD3, NCAPG, NCAPG2, NCAPH, NDC80, NDUFA11, NDUFA13, NDUFA2, NDUFB1, NDUFB11, NDUFB2, NDUFB3, NDUFC2, NDUFS6, NDUFS8, NDUFV2, NEDD8, NEK2, NELFE, NENF, NEURL1B, NEUROD1, NFATC2IP, NME4, NMT1, NNMT, NNT, NONO, NOP56, NPNT, NRIP1, NSD2, NT5DC2, NUCB2, NUCKS1, NUCLEOLIN, NUDC, NUDCD2, NUDT1, NUF2, NUP50, NUP85, NUSAP1, NUTF2, OARD1, ORC6, PA2G4, PABPC1, PAFAH1B3, PAICS, PALLD, PARK7, PARP1, PARP2, PARPBP, PBK, PBRM1, PCBD1, PCBP2, PCDH17, PCLAF, PCM1, PCNA, PCNT, PDAP1, PDCD5, PDE3B, PDIA6, PDK3, PDK4, PDLIM1, PDS5A, PEG10, PET100, PFKP, PFN1, PGK1, PGP, PHF19, PHIP, PHPT1, PHTF2, PIGX, PIN1, PKM, PKMYT1, PKP4, PLEKHA1, PLK1, PLK2, PLP2, PNMA2, PNRC2, POGLUT3, POLA1, POLD2, POLD3, POLR2J, POLR2L, POLR3K, POMP, PPIA, PPIB, PPM1G, PPP1CA, PPP2R2B, PRC1, PRDX2, PRDX3, PRDX4, PRIM1, PRKDC, PRR11, PRRG4, PRTFDC1, PSIP1, PSMA2, PSMA4, PSMA7, PSMB2, PSMB3, PSMB8, PSMB9, PSMC3, PSMC3IP, PSMD1, PSMD14, PSMD2, PSME1, PSME2, PSMG2, PTBP1, PTBP3, PTGES3, PTMA, PTMS, PTP4A2, PTPRT, PTTG1, PXMP2, QSOX1, RAB13, RAB27A, RAB5IF, RAB8A, RABL6, RAC1, RACGAP1, RAD21, RAD23A, RAD51AP1, RAD51C, RALY, RAN, RANBP1, RANGAP1, RB1, RBBP4, RBBP7, RBBP8, RBM17, RBM8A, RBMX, RBP1, RBX1, RCAN2, RCCD1, RDX, RECQL, REEP4, RFC1, RFC2, RFC3, RFC4, RFWD3, RHEB, RIF1, RNASEH2B, RNASEH2C, RPA2, RPA3, RPL23A, RPLP0, RPN1, RPN2, RPS19, RPS21, RPS27L, RPSA, RRM1, RRM2, RSRC1, RTF1, RTKN2, RUVBL2, S100A10, SAC3D1, SAE1, SAMD1, SAP30, SCARB2, SCG2, SDF2L1, SEC11A, SEM1, SEPTIN11, SEPTIN7, SERBP1, SERPINE2, SET, SFPQ, SGO1, SGO2, SHCBP1, SIVA1, SKA1, SKA2, SKA3, SLBP, SLC20A1, SLC25A3, SLC25A5, SMARCA1, SMARCC1, SMC1A, SMC2, SMC3, SMC4, SMCHD1, SMOC1, SMS, SNRNP25, SNRPB, SNRPD1, SNRPD2, SNRPD3, SNRPE, SNRPF, SNRPG, SORT1, SPA17, SPAG5, SPATA33, SPATS2L, SPC25, SPDL1, SPINT2, SRP9, SRPK1, SRSF3, SRSF7, SRSF9, SSBP1, SSBP2, SSR2, SSRP1, SSX2IP, STAT1, STIP1, STK39, STMN1, SUB1, SUMO2, SUPT16H, SUZ12, SVIP, SYCE1L, SYNE2, TACC1, TACC3, TAF15, TAGLN2, TALDO1, TAPBP, TCEAL2, TCF19, TEAD1, TECR, TEX30, TFDP1, THOC7, TIMELESS, TIMM10, TIMM17B, TK1, TMA7, TMBIM6, TMEM106C, TMEM107, TMEM14B, TMEM14C, TMEM154, TMEM160, TMEM176B, TMEM18, TMEM238, TMEM258, TMEM45B, TMEM54, TMEM97, TMPO, TMSB10, TMSB15A, TMSB4X, TOMM5, TOP2A, TOPBP1, TP53I13, TPGS2, TPI1, TPM1, TPM3, TPM4, TPR, TPRKB, TPX2, TRAPPC1, TRIM28, TRIM59, TRIOBP, TRIR, TROAP, TSPAN3, TTF2, TTK, TUBA1B, TUBA1C, TUBB, TUBB4B, TUBG1, TUSC3, TXN, TXNDC12, TXNDC17, TXNL4A, TYMS, UBAC1, UBALD2, UBB, UBE2C, UBE2I, UBE2S, UBE2T, UBE2V2, UBXN4, UGP2, UQCC2, UQCR10, UQCRQ, USP1, USP14, UXT, VAMP5, VBP1, VDAC1, VDAC3, VIM, VKORC1, VPS29, VRK1, WDR76, WEE1, XPO1, XRCC5, XRCC6, YBX1, YEATS4, YWHAB, YWHAQ, YWHAZ, ZCRB1, ZDHHC12, ZFP36L1, ZFP91, ZNF367, ZNHIT1, ZWILCH, ZWINT

Column: mmc3.xlsx-CyclingAlpha-Cluster0-1-2vsRest-Unnamed_6; mmc3.xlsx-CyclingAlpha-Cluster0-1-2vsRest-Unnamed_7
Genes (907): ABCC8, ACAT1, ACLY, ACTB, ACTL6A, ACYP1, ADCYAP1, ADD3, AFG3L2, AGPAT2, AK3, ALCAM, ALDH1A1, ALYREF, ANAPC11, ANAPC16, ANKRD9, ANLN, ANP32B, ANP32E, ANXA5, AOPEP, AP2S1, APOLD1, APPL1, AQP3, ARF6, ARFGEF3, ARHGAP11A, ARL2, ARL4A, ARL4C, ARPC1B, ARPC5, ARPP19, ARX, ASAP1, ASCL1, ASF1B, ASPH, ASRGL1, ATAD2, ATAD5, ATP1B3, ATP2A3, ATP5F1E, ATP5PD, ATP6V0B, ATP6V0E2, ATP6V1G1, AURKAIP1, AURKB, B2M, BANF1, BARD1, BAX, BBLN, BCAP29, BCL7C, BEX1, BEX2, BIRC5, BLM, BLOC1S1, BMP5, BRCA1, BRCA2, BRD7, BRI3BP, BTG2, BTG3, BUB1, BUB1B, BUB3, BZW1, C12orf57, C1QL1, C21orf58, C2CD4A, C9orf40, CACNA2D1, CACYBP, CADM1, CALCB, CALD1, CALM2, CALR, CAMK2N1, CAMK2N2, CAMTA1, CARHSP1, CASP3, CASP8AP2, CASR, CBX1, CBX3, CBX5, CCDC34, CCM2, CCNA2, CCND3, CCNE2, CCP110, CD164, CD24, CD47, CD99, CDC6, CDCA2, CDCA3, CDCA4, CDCA5, CDK1, CDK4, CDK5RAP2, CDKN1A, CDKN1C, CDKN2C, CDKN2D, CDKN3, CDT1, CEBPD, CENPB, CENPF, CENPH, CENPK, CENPM, CENPN, CENPQ, CENPS, CENPU, CENPV, CENPW, CENPX, CEP15, CEP152, CEP295, CEP55, CEP57, CEP57L1, CEP78, CEP97, CERS6, CFL1, CHAF1A, CHEK1, CHGA, CHRAC1, CIB2, CIP2A, CIRBP, CISD2, CIT, CKAP2, CKAP2L, CKAP5, CKB, CKLF, CKS1B, CKS2, CLDN7, CLIC1, CLSPN, CLTA, CMAS, CMC2, CMC4, CMSS1, CNIH2, COMMD4, COPRS, COPS3, COX20, COX5A, CP, CRIP1, CRIP2, CRYBA2, CSE1L, CSTB, CSTF3, CTCF, CTDSPL2, CTNNAL1, CYCS, DCBLD2, DCK, DDB2, DDR1, DDX39A, DDX46, DEK, DEPP1, DEUP1, DHFR, DHRS2, DHRS7, DHX15, DIAPH1, DIAPH3, DLGAP5, DLK1, DMC1, DNAJC21, DNAJC9, DNMT1, DPY30, DPYSL2, DSCC1, DSN1, DTL, DTYMK, DUT, DYNC2I2, DYNLT1, DYNLT2B, E2F1, E2F3, E2F7, E2F8, EBP, ECI1, ECT2, EDN3, EEIG2, EGR1, EIF1AX, EIF2AK2, EIF2S2, EIF4A2, EIF4A3, EIF4EBP1, ELAVL4, ELL2, ELMO1, ELOVL5, ELP6, ENO1, ENO2, ENTPD3, EPAS1, EPHX1, ERCC6L, ERICH5, ERO1B, ESCO2, EXO1, EXOSC8, EZH2, FABP5, FADS1, FAF1, FAM111A, FAM111B, FAM184A, FAM229B, FANCD2, FANCI, FAP, FBXO5, FDPS, FEN1, FFAR1, FIS1, FKBP5, FOS, FOXM1, FOXQ1, FTH1, FTL, FUS, FXYD2, GABARAPL2, GAD2, GADD45A, GALNT10, GAMT, GAPDH, GCG, GCHFR, GCNT4, GDF15, GGCT, GGH, GINS2, GJD2, GKAP1, GLO1, GLP1R, GLS, GMNN, GMPS, GNAS, GNB2, GNG4, GNG5, GNL1, GPD2, GPS2, GPSM2, GPX2, GSN, GSTP1, GTSE1, H1-1, H1-10, H1-2, H1-4, H2AC11, H2AC12, H2AC20, H2AX, H2AZ1, H2AZ2, H2BC18, H3-3A, H3-3B, H3C2, H3C3, H3C4, H4C15, H4C3, H4C4, H4C5, H4C8, HACD3, HADH, HAT1, HAUS1, HAUS2, HAUS8, HDGF, HELLS, HERC5, HES4, HIF1A, HINT2, HIRIP3, HJURP, HLA-A, HLA-B, HLA-C, HLTF, HMGB1, HMGB2, HMGB3, HMGN1, HMGN2, HMGXB4, HMMR, HNRNPA0, HNRNPA1, HNRNPA2B1, HNRNPA3, HNRNPAB, HNRNPD, HNRNPF, HNRNPL, HNRNPR, HNRNPU, HNRNPUL1, HP1BP3, HPF1, HPRT1, HRAS, HSP90AA1, HSP90AB1, HSP90B1, HSPA2, HSPA4L, HSPD1, IAPP, ICMT, ID2, ID3, ID4, IDH2, IER3, IER3IP1, IFI27L1, IFT25, IGFBP2, IGFBP5, IKBIP, ILF3, IMPA2, INAFM1, INS, IQGAP1, IRX2, ISCU, ITGA2, ITGB1BP1, ITGB3BP, ITM2B, JAK1, JPT1, JUNB, KCTD12, KHDRBS1, KIF11, KIF15, KIF20B, KIF22, KIF23, KIF2A, KIF5C, KIFC1, KLHL23, KLHL41, KMT5A, KNL1, KPNA2, KPNB1, KRT10, LARP7, LCN2, LDHA, LENG8, LIG1, LIMS1, LIPH, LMF2, LMNB1, LMNB2, LMO2, LNPK, LOXL4, LPGAT1, LRR1, LRRC58, LRRCC1, LRRTM3, LSM2, LSM3, LSM4, LSM8, LUC7L2, LYSMD2, MACROH2A1, MAD2L1, MAD2L2, MAFA, MAFB, MAGOHB, MAP1LC3A, MAP7D2, MASTL, MAZ, MCM10, MCM3, MCM4, MCM7, MCUB, MCUR1, MEA1, MEIS2, MELK, MESD, MGAT4A, MGME1, MIS18BP1, MKI67, MND1, MNS1, MOB1B, MRPL27, MRPL51, MRPL57, MRPS16, MRPS26, MSH2, MSH6, MTFP1, MTHFD2, MTPN, MTRFR, MUC13, MXD3, MXRA7, MYBL1, MYBL2, MYCBP, MYH14, MYH9, MYO10, MZT1, MZT2A, MZT2B, NAA20, NAA38, NAA50, NAP1L1, NAP1L4, NASP, NCAM1, NCAPD2, NCAPD3, NCAPG, NCAPG2, NCAPH, NDC80, NDUFA6, NDUFB1, NDUFB2, NECTIN3, NEFM, NEIL3, NELFE, NEURL1B, NFATC2IP, NKX6-1, NME3, NME4, NOP56, NPNT, NPTX2, NR3C1, NRM, NSD2, NT5DC2, NUCB2, NUCKS1, NUCLEOLIN, NUDC, NUDT1, NUDT15, NUDT21, NUDT4, NUF2, NUP155, NUP188, NUP50, NUP62, NUP85, NUSAP1, NUTF2, OCIAD2, ORC6, OTULINL, OXCT1, PA2G4, PAFAH1B3, PAGR1, PAICS, PAK6, PALLD, PAPSS2, PARP1, PARP2, PARVB, PAXX, PBK, PBRM1, PCBP1, PCBP2, PCDH7, PCLAF, PCM1, PCNA, PCSK1, PCSK1N, PDE3B, PDK4, PDS5A, PDS5B, PDX1, PEBP1, PEG10, PERP, PFDN5, PFKFB2, PFN1, PGP, PHACTR4, PHF19, PHPT1, PIGX, PIN1, PKIB, PKMYT1, PLEKHA1, PLOD2, PLP2, PMAIP1, POC1A, POGLUT3, POLA1, POLD2, POLD3, PPIA, PPIF, PPM1G, PPP1CA, PPP1R1A, PPY, PRC1, PRDX1, PRDX2, PRDX5, PRG4, PRIM1, PRKACA, PRKDC, PRMT2, PRPSAP1, PRRG4, PRSS23, PRTFDC1, PRUNE2, PSAP, PSIP1, PSMC3, PSMC3IP, PSMD14, PSMD2, PSME1, PSMG2, PTGES3, PTMA, PTTG1, PXMP2, QPCT, RAB11A, RAB27A, RAB5IF, RAB9B, RABL6, RACGAP1, RAD21, RAD23A, RAD51, RAD51AP1, RAD51C, RALY, RAN, RANBP1, RASD1, RASSF6, RB1, RBBP4, RBBP7, RBBP8, RBM17, RBM8A, RBMX, RBP1, RBP4, RCCD1, RDX, REEP1, REEP5, RFC1, RFC2, RFC3, RFC4, RFLNB, RFWD3, RGS16, RGS4, RHEB, RHNO1, RHOBTB3, RIBC2, RIF1, RIPPLY3, RMI1, RNASEH2B, RNF7, RNPS1, ROBO2, RPA2, RPA3, RPL11, RPL12, RPL23, RPL24, RPL3, RPL30, RPL34, RPL35, RPL35A, RPL5, RPL7A, RPS12, RPS13, RPS21, RPS23, RPS25, RPS27A, RPS3, RPS4X, RPS4Y1, RPSA, RRM1, RRM2, RRP7A, RTF1, RTKN2, RTN3, RUSC1, S100A11, SAC3D1, SAE1, SAMD1, SAMD11, SAP30, SCCPDH, SCD, SCD5, SCG3, SCGN, SCN1B, SEC11A, SEC11C, SELENOK, SELENOW, SEPTIN11, SEPTIN7, SERBP1, SET, SEZ6, SGO1, SHCBP1, SHISAL2B, SIPA1L2, SIVA1, SKA1, SKA2, SKA3, SLBP, SLC1A4, SLC20A1, SLC25A1, SLC25A5, SLC2A2, SLC2A4RG, SLC30A8, SLC43A2, SLC6A6, SLC71A2, SLC7A1, SLC7A2, SLC7A5, SLF2, SMARCA1, SMC1A, SMC2, SMC3, SMC4, SMCHD1, SMOC1, SMS, SNRNP25, SNRPB, SNRPD1, SNRPD3, SNRPG, SNRPN, SOCS2, SORL1, SORT1, SPAG1, SPAG5, SPATA33, SPATS2L, SPC24, SPC25, SPDL1, SPIN4, SPMIP6, SPP1, SRPK1, SRSF10, SRSF2, SRSF3, SRSF7, SSRP1, SST, STAG1, STK24, STK39, STMN1, SUMO2, SUPT16H, SURF2, SURF4, SUSD6, SUZ12, SVIP, SYCE1L, SYNE2, SYT13, SYT4, SYT7, TACC1, TACC3, TAF15, TAGLN2, TCEA3, TCEAL2, TCEAL3, TCEAL6, TCEAL9, TCF19, TECR, TEDC1, TERF2IP, TEX30, TFDP1, TFF3, TGFBR3, THBD, TIMELESS, TIMM10, TIMP1, TIMP2, TK1, TMED6, TMEM106C, TMEM107, TMEM14B, TMEM14C, TMEM154, TMEM236, TMEM237, TMEM238, TMEM258, TMEM37, TMEM45B, TMEM54, TMEM59, TMEM97, TMOD1, TMPO, TMSB15A, TMX4, TOMM5, TOMM7, TOP2A, TOPBP1, TP53I13, TPGS2, TPI1, TPM3, TPM4, TPR, TPX2, TRIM37, TRIOBP, TRIR, TRPM3, TSC22D1, TSHZ2, TSPAN1, TTF2, TTK, TTR, TUBA1A, TUBA1B, TUBA1C, TUBB, TUBB4B, TUBG1, TXNIP, TYMS, UBA2, UBAC1, UBB, UBE2C, UBE2I, UBE2S, UBE2T, UBR7, UCHL1, UGP2, UQCC2, UQCRB, USP1, USP48, VAMP2, VDAC3, VEGFA, VIM, VPS29, VRK1, WDR25, WDR76, WLS, WNT4, WSCD2, XPO1, XRCC5, XRCC6, YBX1, YEATS4, YWHAH, YWHAQ, YY1, ZBTB20, ZDHHC12, ZFP36L1, ZFP91, ZNF367, ZNF385D, ZWILCH, ZWINT

Column: mmc3.xlsx-CyclingAlpha-Cluster0-1-2vsRest-Unnamed_8
Genes (881): ABCC8, ACAT1, ACLY, ACTB, ACTL6A, ACYP1, ADCYAP1, ADD3, AFG3L2, AGPAT2, AK3, ALCAM, ALDH1A1, ALYREF, ANAPC11, ANAPC16, ANKRD9, ANLN, ANP32B, ANP32E, ANXA5, AOPEP, AP2S1, APOLD1, APPL1, AQP3, ARF6, ARFGEF3, ARHGAP11A, ARL2, ARL4A, ARL4C, ARPC1B, ARPC5, ARPP19, ARX, ASAP1, ASCL1, ASF1B, ASPH, ASRGL1, ATAD2, ATAD5, ATP1B3, ATP2A3, ATP5F1E, ATP5PD, ATP6V0B, ATP6V0E2, ATP6V1G1, AURKAIP1, AURKB, B2M, BANF1, BARD1, BAX, BBLN, BCAP29, BCL7C, BEX1, BEX2, BIRC5, BLM, BLOC1S1, BMP5, BRCA1, BRCA2, BRD7, BRI3BP, BTG2, BTG3, BUB1, BUB1B, BUB3, BZW1, C12orf57, C1QL1, C21orf58, C2CD4A, C9orf40, CACNA2D1, CACYBP, CADM1, CALCB, CALD1, CALM2, CALR, CAMK2N1, CAMK2N2, CAMTA1, CARHSP1, CASP3, CASP8AP2, CASR, CBX1, CBX3, CBX5, CCDC34, CCM2, CCNA2, CCND3, CCNE2, CCP110, CD164, CD24, CD47, CD99, CDC6, CDCA2, CDCA3, CDCA4, CDCA5, CDK1, CDK4, CDK5RAP2, CDKN1A, CDKN1C, CDKN2C, CDKN2D, CDKN3, CDT1, CEBPD, CENPB, CENPF, CENPH, CENPK, CENPM, CENPN, CENPQ, CENPS, CENPU, CENPV, CENPW, CENPX, CEP15, CEP152, CEP295, CEP55, CEP57, CEP57L1, CEP78, CEP97, CERS6, CFL1, CHAF1A, CHEK1, CHGA, CHRAC1, CIB2, CIP2A, CIRBP, CISD2, CIT, CKAP2, CKAP2L, CKAP5, CKB, CKLF, CKS1B, CKS2, CLDN7, CLIC1, CLSPN, CLTA, CMAS, CMC2, CMC4, CMSS1, CNIH2, COMMD4, COPRS, COPS3, COX20, COX5A, CP, CRIP1, CRIP2, CRYBA2, CSE1L, CSTB, CSTF3, CTCF, CTDSPL2, CTNNAL1, CYCS, DCBLD2, DCK, DDB2, DDR1, DDX39A, DDX46, DEK, DEPP1, DEUP1, DHFR, DHRS2, DHRS7, DHX15, DIAPH1, DIAPH3, DLGAP5, DLK1, DMC1, DNAJC21, DNAJC9, DNMT1, DPY30, DPYSL2, DSCC1, DSN1, DTL, DTYMK, DUT, DYNLT1, DYNLT2B, E2F1, E2F3, E2F7, E2F8, EBP, ECI1, ECT2, EDN3, EEIG2, EGR1, EIF1AX, EIF2AK2, EIF2S2, EIF4A2, EIF4A3, EIF4EBP1, ELAVL4, ELL2, ELMO1, ELOVL5, ELP6, ENO1, ENO2, ENTPD3, EPAS1, EPHX1, ERCC6L, ERICH5, ERO1B, ESCO2, EXO1, EXOSC8, EZH2, FABP5, FADS1, FAF1, FAM111A, FAM111B, FAM184A, FAM229B, FANCD2, FANCI, FAP, FBXO5, FDPS, FEN1, FFAR1, FIS1, FKBP5, FOS, FOXM1, FOXQ1, FTH1, FTL, FUS, FXYD2, GABARAPL2, GAD2, GADD45A, GALNT10, GAMT, GAPDH, GCG, GCHFR, GCNT4, GDF15, GGCT, GGH, GINS2, GJD2, GKAP1, GLO1, GLP1R, GLS, GMNN, GMPS, GNAS, GNB2, GNG4, GNG5, GNL1, GPD2, GPS2, GPSM2, GPX2, GSN, GSTP1, GTSE1, HACD3, HADH, HAT1, HAUS1, HAUS2, HAUS8, HDGF, HELLS, HERC5, HES4, HIF1A, HINT2, HIRIP3, HJURP, HLA-A, HLA-B, HLA-C, HLTF, HMGB1, HMGB2, HMGB3, HMGN1, HMGN2, HMGXB4, HMMR, HNRNPA0, HNRNPA1, HNRNPA2B1, HNRNPA3, HNRNPAB, HNRNPD, HNRNPF, HNRNPL, HNRNPR, HNRNPU, HNRNPUL1, HP1BP3, HPF1, HPRT1, HRAS, HSP90AA1, HSP90AB1, HSP90B1, HSPA2, HSPA4L, HSPD1, IAPP, ICMT, ID2, ID3, ID4, IDH2, IER3, IER3IP1, IFI27L1, IFT25, IGFBP2, IGFBP5, IKBIP, ILF3, IMPA2, INAFM1, INS, IQGAP1, IRX2, ISCU, ITGA2, ITGB1BP1, ITGB3BP, ITM2B, JAK1, JPT1, JUNB, KCTD12, KHDRBS1, KIF11, KIF15, KIF20B, KIF22, KIF23, KIF2A, KIF5C, KIFC1, KLHL41, KMT5A, KNL1, KPNA2, KPNB1, KRT10, LARP7, LCN2, LDHA, LENG8, LIG1, LIMS1, LIPH, LMF2, LMNB1, LMNB2, LMO2, LNPK, LOXL4, LPGAT1, LRR1, LRRC58, LRRCC1, LRRTM3, LSM2, LSM3, LSM4, LSM8, LUC7L2, LYSMD2, MAD2L1, MAD2L2, MAFA, MAFB, MAGOHB, MAP1LC3A, MAP7D2, MASTL, MAZ, MCM10, MCM3, MCM4, MCM7, MCUB, MCUR1, MEA1, MEIS2, MELK, MESD, MGAT4A, MGME1, MIS18BP1, MKI67, MND1, MNS1, MOB1B, MRPL27, MRPL51, MRPL57, MRPS16, MRPS26, MSH2, MSH6, MTFP1, MTHFD2, MTPN, MTRFR, MUC13, MXD3, MXRA7, MYBL1, MYBL2, MYCBP, MYH14, MYH9, MYO10, MZT1, MZT2A, MZT2B, NAA20, NAA38, NAA50, NAP1L1, NAP1L4, NASP, NCAM1, NCAPD2, NCAPD3, NCAPG, NCAPG2, NCAPH, NDC80, NDUFA6, NDUFB1, NDUFB2, NECTIN3, NEFM, NEIL3, NELFE, NEURL1B, NFATC2IP, NKX6-1, NME3, NME4, NOP56, NPNT, NPTX2, NR3C1, NRM, NSD2, NT5DC2, NUCB2, NUCKS1, NUCLEOLIN, NUDC, NUDT1, NUDT15, NUDT21, NUDT4, NUF2, NUP155, NUP188, NUP50, NUP62, NUP85, NUSAP1, NUTF2, OCIAD2, ORC6, OTULINL, OXCT1, PA2G4, PAFAH1B3, PAGR1, PAICS, PALLD, PAPSS2, PARP1, PARP2, PARVB, PAXX, PBK, PBRM1, PCBP1, PCBP2, PCDH7, PCLAF, PCM1, PCNA, PCSK1, PCSK1N, PDE3B, PDK4, PDS5A, PDS5B, PDX1, PEBP1, PEG10, PERP, PFDN5, PFKFB2, PFN1, PGP, PHACTR4, PHF19, PHPT1, PIGX, PIN1, PKIB, PKMYT1, PLEKHA1, PLOD2, PLP2, PMAIP1, POC1A, POGLUT3, POLA1, POLD2, POLD3, PPIA, PPIF, PPM1G, PPP1CA, PPP1R1A, PPY, PRC1, PRDX1, PRDX2, PRDX5, PRG4, PRIM1, PRKACA, PRKDC, PRMT2, PRPSAP1, PRRG4, PRSS23, PRTFDC1, PRUNE2, PSAP, PSIP1, PSMC3, PSMC3IP, PSMD14, PSMD2, PSME1, PSMG2, PTGES3, PTMA, PTTG1, PXMP2, QPCT, RAB11A, RAB27A, RAB5IF, RAB9B, RABL6, RACGAP1, RAD21, RAD23A, RAD51, RAD51AP1, RAD51C, RALY, RAN, RANBP1, RASD1, RASSF6, RB1, RBBP4, RBBP7, RBBP8, RBM17, RBM8A, RBMX, RBP1, RBP4, RCCD1, RDX, REEP1, REEP5, RFC1, RFC2, RFC3, RFC4, RFLNB, RFWD3, RGS16, RGS4, RHEB, RHNO1, RHOBTB3, RIBC2, RIF1, RIPPLY3, RMI1, RNASEH2B, RNF7, RNPS1, ROBO2, RPA2, RPA3, RPL11, RPL12, RPL23, RPL24, RPL3, RPL30, RPL34, RPL35, RPL35A, RPL5, RPL7A, RPS12, RPS13, RPS21, RPS23, RPS25, RPS27A, RPS3, RPS4X, RPS4Y1, RPSA, RRM1, RRM2, RRP7A, RTF1, RTKN2, RTN3, RUSC1, S100A11, SAC3D1, SAE1, SAMD1, SAMD11, SAP30, SCCPDH, SCD, SCD5, SCG3, SCGN, SCN1B, SEC11A, SEC11C, SELENOK, SELENOW, SEPTIN11, SEPTIN7, SERBP1, SET, SEZ6, SGO1, SHCBP1, SHISAL2B, SIPA1L2, SIVA1, SKA1, SKA2, SKA3, SLBP, SLC1A4, SLC20A1, SLC25A1, SLC25A5, SLC2A2, SLC2A4RG, SLC30A8, SLC43A2, SLC6A6, SLC71A2, SLC7A1, SLC7A2, SLC7A5, SLF2, SMARCA1, SMC1A, SMC2, SMC3, SMC4, SMCHD1, SMOC1, SMS, SNRNP25, SNRPB, SNRPD1, SNRPD3, SNRPG, SNRPN, SOCS2, SORL1, SORT1, SPAG1, SPAG5, SPATA33, SPATS2L, SPC24, SPC25, SPDL1, SPIN4, SPMIP6, SPP1, SRPK1, SRSF10, SRSF2, SRSF3, SRSF7, SSRP1, SST, STAG1, STK24, STK39, STMN1, SUMO2, SUPT16H, SURF2, SURF4, SUSD6, SUZ12, SVIP, SYCE1L, SYNE2, SYT13, SYT4, SYT7, TACC1, TACC3, TAF15, TAGLN2, TCEA3, TCEAL2, TCEAL3, TCEAL9, TCF19, TECR, TEDC1, TERF2IP, TEX30, TFDP1, TFF3, TGFBR3, THBD, TIMELESS, TIMM10, TIMP1, TIMP2, TK1, TMED6, TMEM106C, TMEM107, TMEM14B, TMEM14C, TMEM154, TMEM236, TMEM237, TMEM238, TMEM258, TMEM37, TMEM45B, TMEM54, TMEM59, TMEM97, TMOD1, TMPO, TMSB15A, TMX4, TOMM5, TOMM7, TOP2A, TOPBP1, TP53I13, TPGS2, TPI1, TPM3, TPM4, TPR, TPX2, TRIM37, TRIOBP, TRIR, TRPM3, TSC22D1, TSHZ2, TSPAN1, TTF2, TTK, TTR, TUBA1A, TUBA1B, TUBA1C, TUBB, TUBB4B, TUBG1, TXNIP, TYMS, UBA2, UBAC1, UBB, UBE2C, UBE2I, UBE2S, UBE2T, UBR7, UCHL1, UGP2, UQCC2, UQCRB, USP1, USP48, VAMP2, VDAC3, VEGFA, VIM, VPS29, VRK1, WDR25, WDR76, WLS, WNT4, WSCD2, XPO1, XRCC5, XRCC6, YBX1, YEATS4, YWHAH, YWHAQ, YY1, ZBTB20, ZDHHC12, ZFP36L1, ZFP91, ZNF367, ZNF385D, ZWILCH, ZWINT
